Paper: PMC4485076
Gene lists read by software from the paper's tables and supplementary files (Rummagene). Names were converted to human gene symbols, whatever the organism studied; row order is not kept.

Column: fonc-05-00147.nxml--Gene
Caption: profiling of genes known to be frequently implicated in adult HGA, namely EGFR, TP53, IDH**1**  Frequencies of most common mutations and copy number alterations in diffuse intrinsic pontine glioma from the literatureACVR1ATRXBRAFCDK6CDKN2A/BEGFRFGFRH3F3AHIST1H3B/CIDH1/2MYC/PVT-1MYCNNF1PDGFRAPIK3CAPPM1DTP53PTENRB1
Genes (14): NF1, ATRX, RB1, CDK6, PDGFRA, PIK3CA, PTEN, TP53, H3-3A, ACVR1, EGFR, BRAF, PPM1D, MYCN
